Paper: PMC5320752
Gene lists read by software from the paper's tables and supplementary files (Rummagene). Names were converted to human gene symbols, whatever the organism studied; row order is not kept.

Column: 12916_2017_792_MOESM5_ESM.xlsx-Array_SCR_vs_siIL32-Unnamed_1
Genes (1095): A2M, A4GALT, ABCC3, ABHD17C, ABI1, ABL2, ABLIM3, ACADVL, ACOT11, ACSL3, ACTN2, ACTR2, ACTRT1, ADA, ADAMTS2, ADAMTS6, ADAP1, ADM, ADO, ADRA1B, AEN, AFP, AGAP3, AGO2, AHDC1, AHI1, AIF1L, AIG1, AK1, AK5, AKAP13, AKNAD1, AKR1B10, ALDH1A1, ALDH1L2, ALDH3B1, ALOX5AP, AMH, AMY1A, AMY1B, AMZ2, ANGPT1, ANKFY1, ANKRD34A, ANKRD46, ANO2, ANO8, ANTKMT, ANXA1, ANXA6, AP2B1, AP2M1, AP3B1, APOBEC2, APOL2, ARFGAP1, ARHGAP23, ARHGEF10, ARID3B, ARL4A, ARL5A, ARMC7, ARPP21, ARRB1, ASAP2, ASB1, ASB3, ASCC2, ATF3, ATF6B, ATG12, ATG4A, ATG9A, ATMIN, ATP1A1, ATP2B4, ATP5MC1, ATP5MF, ATP6V1C1, AXIN2, B3GALT2, B4GALT1, B4GALT4, BAG5, BAP1, BASP1, BBC3, BBS9, BCAM, BCAS1, BCAS4, BCL2L12, BCORL1, BHLHE40, BID, BMP1, BMP4, BRSK2, BRWD1, BSG, BST1, BUD23, C1QL4, C1R, C1S, C1orf216, C1orf74, C2CD2, C2orf76, C5orf46, C6orf47, CACNA1E, CACNA1H, CACNA1S, CACNG1, CACNG6, CACTIN, CAMK2B, CAMK2D, CAMK2G, CAMK2N1, CAND2, CAP1, CAPRIN2, CARNS1, CARS1, CASQ2, CAV3, CCDC12, CCDC28B, CCDC3, CCDC32, CCDC6, CCDC80, CCDC9B, CCN5, CCNB1, CCNC, CCPG1, CD14, CD2BP2, CD36, CDC50A, CDC7, CDCA7, CDK18, CDKN1A, CDKN2B, CELF2, CENPV, CEP112, CERCAM, CFAP300, CFB, CFD, CGGBP1, CHAC1, CHCHD10, CHD8, CHM, CHRD, CHST15, CHST7, CHTOP, CIAO3, CITED4, CKAP4, CKB, CKLF, CKM, CKMT2, CLCN3, CLDN12, CLDN14, CLDN23, CLEC11A, CLEC16A, CLEC3B, CLSTN1, CNIH1, CNNM3, CNOT12, COG5, COL13A1, COL15A1, COL16A1, COL18A1, COLQ, COPA, COPB1, COPZ2, COQ10A, COQ2, CORO6, CORO7, COX16, CPA4, CPNE3, CPQ, CRABP2, CRELD1, CRISPLD2, CRLF1, CRMP1, CSDC2, CSHL1, CSNK1E, CSNK1G3, CST3, CTDSPL, CTNNA1, CTSB, CTSH, CTSL, CTXN1, CXCL12, CXorf38, CYB561, CYB561A3, CYB5B, CYB5D1, CYB5D2, CYBA, CYP2J2, CYRIA, CYTL1, DBNDD1, DCAF5, DCAF6, DCAF7, DCN, DCTN3, DDHD2, DDN, DDR2, DDX25, DEDD, DEFB103A, DEFB103B, DENND2A, DENND5A, DGAT1, DHPS, DHRS3, DIS3L2, DKK1, DLG2, DLST, DMAC2L, DMD, DMPK, DNAJB12, DNAJC1, DNMT3L, DNTTIP2, DOCK10, DPF3, DPM2, DPP4, DPY19L4, DPYSL3, DPYSL4, DSE, DSG2, DTNA, DUSP26, DUSP28, DUSP3, EBF1, EBF2, EBNA1BP2, ECHS1, EDC4, EDNRA, EEF1A2, EFHD1, EHBP1L1, EIF4A3, EIF4G2, EIF6, ELP5, EMX2, ENC1, ENG, ENO1, ENO2, ENPP2, ENTPD3, ENTR1, ENTREP1, EOGT, EPHB4, EPM2A, EPRS1, EPSTI1, ERAL1, ERBB3, ERC1, ERICH1, ERLEC1, ETHE1, EVA1A, EXD2, EXOG, EXTL2, F2R, FABP3, FABP4, FADS3, FAM107B, FAM131A, FAM156A, FAM89B, FAP, FARSA, FAT1, FBLN1, FBLN2, FBXL2, FBXL5, FBXL7, FBXO17, FBXO33, FBXW4, FBXW8, FBXW9, FDX2, FGD1, FGF2, FGF9, FH, FILIP1, FILIP1L, FKBP1A, FKBP3, FLOT2, FLRT3, FLVCR2, FLYWCH1, FMNL2, FN1, FNDC3B, FOLR1, FOXO1, FOXO4, FOXRED1, FRG1, FRMD6, FRMPD1, FRS3, FSCB, FSTL1, FTO, FUCA1, FXYD6, FZD7, FZD9, GAD1, GADD45G, GAL3ST4, GALNT2, GALT, GAMT, GAPDH, GARRE1, GATAD1, GATD3, GBE1, GBP1, GBP2, GCDH, GCLM, GCNT3, GDI2, GDPD1, GDPD5, GFPT2, GGNBP2, GIT1, GJA1, GLB1, GLIPR1, GLRX5, GLS, GLT8D2, GMPPA, GNAZ, GNL3, GNPDA2, GOLGA7, GPC2, GPC6, GPD1L, GPER1, GPI, GPN2, GPRASP2, GPRC5C, GPX3, GRAMD1B, GSG1, GYG2, H1-2, HABP4, HAGH, HAPLN1, HDAC7, HEATR5B, HEBP2, HERC1, HES1, HES2, HEXB, HEY1, HIF1AN, HINFP, HINT3, HIPK2, HJV, HK2, HMCES, HMGB1, HMGB2, HMGN4, HNRNPK, HOXA9, HOXB7, HOXC13, HPCAL1, HPRT1, HRC, HSD17B8, HSPA14, HSPB2, HSPB3, HSPB8, HTR7, HUWE1, IER3, IFFO1, IFI27, IFIT1, IFIT2, IFIT3, IGF2BP2, IGFBP6, IGIP, IGSF1, IL18, IL1R1, IL32, ILF3, ILRUN, IMPA2, INF2, INPP4B, INPPL1, INSYN1, INTS5, INTS6, IQCN, ISLR, ITGA6, ITGAV, ITGB1BP2, ITGB2, JAM2, JPH1, JTB, JUND, KAT2B, KATNB1, KBTBD11, KCNA10, KCNE5, KCNJ10, KCNJ2, KCNJ6, KCNK2, KDELR3, KDM2A, KHNYN, KIAA0319L, KIAA0586, KIAA1191, KIAA1671, KISS1, KLF11, KLF5, KLHDC8B, KLHL30, KLHL40, KLHL5, KPNA6, KPRP, KRT14, KRT19, KRT7, LAMA4, LAMA5, LAMP1, LAMP2, LANCL2, LARP4, LARP6, LBX1, LCLAT1, LCMT2, LDB2, LDHA, LGMN, LIMCH1, LIPA, LMCD1, LMO7, LONP1, LOX, LPIN1, LRFN4, LRRC1, LRRFIP2, LSG1, LSM14A, LSP1, LTA, LTA4H, LXN, LY6E, LYPD6, LYPD6B, MACROD1, MAF, MAFB, MAK16, MAL, MALL, MAN1A2, MAP1S, MAP3K2, MAP6D1, MAPK6, MAPK8IP3, MAPRE3, MAST4, MBD3, MBD6, MBNL1, MBP, MBTPS1, MCAM, MCM3AP, ME2, MED24, MED25, MEF2C, MEGF10, MEIS2, MELTF, MESP1, METTL1, METTL22, METTL25B, MFSD1, MGAM, MGST1, MGST2, MIDN, MKLN1, MLEC, MLLT10, MLPH, MMD, MMGT1, MMS19, MMUT, MN1, MOCOS, MON2, MOXD1, MRPL35, MRPL38, MRPL53, MRPS17, MRPS25, MSRA, MSRB1, MSRB2, MSRB3, MTF1, MTHFD2, MTMR14, MTSS1, MTURN, MUSTN1, MUTYH, MXD1, MYBPH, MYH1, MYH11, MYH6, MYH7, MYH8, MYL1, MYL2, MYL3, MYL4, MYO10, MYO18A, MYOD1, MYOF, MYOM1, MYOM2, MYOM3, NABP1, NASP, NAT10, NCAPG, NCBP1, NCKAP5L, NCOA7, NCS1, NDP, NDUFS3, NECAB3, NES, NEU1, NFKB1, NFKB2, NGFR, NHSL3, NIBAN1, NINL, NIPA2, NKX3-2, NMRK2, NOL3, NONO, NOP56, NPAS1, NPPA, NPR3, NPTX2, NRBF2, NRM, NRXN2, NSMCE2, NTF3, NUDT1, NUMBL, NUP98, NYNRIN, OBSCN, OCIAD2, OTUB1, P2RX6, P3H3, P4HA2, PACS2, PACSIN3, PAG1, PAICS, PALM2AKAP2, PARL, PARM1, PARP1, PBX1, PBX2, PBXIP1, PC, PCBD1, PCBP4, PCDH19, PCDH7, PCK2, PCNA, PCNT, PCNX4, PCOLCE, PCSK9, PDCD2, PDCL3, PDGFA, PDGFRL, PDIA5, PDLIM7, PENK, PEX6, PEX7, PFKP, PGAM5, PGM1, PGM3, PGM5, PHF11, PHF20L1, PHLDA1, PHLDA3, PI16, PIH1D1, PIM1, PIR, PITRM1, PKDCC, PLA2G4C, PLAAT3, PLCE1, PLCG1, PLCG2, PLCH2, PLEKHA4, PLEKHA6, PLEKHG2, PLEKHG4, PLEKHH2, PLEKHM2, PLOD2, PLPP3, PLXNB2, PMVK, PNMA2, PNPO, POFUT2, POGLUT1, POGLUT2, POLA2, POLD4, POLR1E, POU6F1, PPARGC1A, PPFIA4, PPM1E, PPME1, PPP1R14A, PPP1R3F, PPP2CB, PPP2R3B, PPP3CB, PRAG1, PRCP, PRDX4, PREB, PRKAG3, PRKAR1A, PRKRIP1, PRMT6, PROCR, PROS1, PRPF19, PRPF4, PRPS2, PRPSAP1, PRR3, PRR5, PRR7, PRRC1, PRSS23, PSAT1, PSEN2, PSG4, PSIP1, PSMA7, PSMD9, PSMG1, PSPH, PTBP3, PTDSS2, PTGDS, PTGER4, PTGFR, PTPDC1, PVR, PXMP2, PYM1, RAB11FIP3, RAB32, RAB35, RAB40B, RAB5C, RAMP1, RAPGEF1, RAPGEFL1, RAPSN, RARRES1, RARRES2, RASD2, RASL12, RASSF4, RASSF9, RBFOX1, RBM14, RBPJ, RCAN1, RCAN2, RCN2, RCOR3, RECQL, REEP2, REEP5, RELCH, RER1, RFX1, RGMB, RGS16, RGS2, RHBDF1, RHBDF2, RHOB, RHOT2, RIN1, RING1, RINT1, RIPOR2, RNF130, RNF14, RNF215, RNF40, RO60, ROCK1, ROR1, RPA2, RPL22L1, RPL23A, RPL28, RPL3, RPL35, RPL39L, RRAD, RRAGD, RSBN1L, RTKN, RTN2, RXRA, SAFB2, SAR1B, SBF1, SBK1, SCN4A, SCPEP1, SCRG1, SDC1, SDF2, SEC11C, SEC13, SEC14L1, SEC61B, SEL1L, SELENOS, SEMA4F, SEMA5A, SEMA6A, SEMA6C, SERAC1, SERPING1, SERPINH1, SETDB2, SF3B2, SFRP4, SGCA, SGCE, SGCG, SGIP1, SGK1, SH3D19, SHF, SHLD2, SIDT2, SIK3, SIPA1L1, SIPA1L2, SIX2, SKA2, SLC1A1, SLC20A2, SLC24A1, SLC25A1, SLC25A12, SLC27A1, SLC35A2, SLC35A3, SLC35C1, SLC41A1, SLC44A1, SLC5A6, SLC66A2, SLC6A15, SLC6A16, SLC6A17, SLC6A6, SLC7A5, SLF2, SLFN11, SLN, SLX9, SMAD5, SMARCA1, SMOX, SMPX, SMYD3, SNRNP70, SNRPB, SNRPN, SNX12, SNX2, SNX33, SNX8, SOCS4, SOCS5, SORBS1, SORD, SOX11, SPAG9, SPDL1, SPG11, SPHK2, SPIRE1, SPNS1, SPOCK1, SPRY1, SPSB1, SPTBN1, SPTLC1, SRGAP3, SRL, SRPRA, SRSF9, SSH2, SSPN, SSR1, SSTR2, ST13, ST8SIA2, ST8SIA5, STAG1, STARD13, STAT1, STAT4, STEAP3, STK16, STK32B, STMN2, STOX2, STX12, STXBP5, SUGCT, SUN2, SUPT3H, SVIL, SYTL2, TACC2, TAF10, TAMALIN, TBC1D24, TBX18, TCAP, TCEA3, TCF7L2, TEAD2, TEAD4, TEK, TENT5A, TEX2, TFDP2, TFPI2, TGFB3, TGFBR3, TGIF2, TGM2, TGOLN2, THAP10, TIAM2, TIMM21, TIMM8B, TIPARP, TJAP1, TLCD3A, TLE5, TM2D2, TMBIM1, TMC6, TMED4, TMEM132A, TMEM169, TMEM214, TMEM263, TMEM267, TMEM45A, TMEM9B, TMOD1, TNC, TNFRSF25, TNK2, TNNI1, TNNI2, TNNT3, TOB1, TOR1AIP1, TOX2, TP53INP2, TPGS2, TPM2, TPM3, TPP1, TPR, TRAM1, TRAPPC6A, TRAPPC9, TRH, TRIAP1, TRIM33, TRIM54, TRIM56, TRIM6, TRIM63, TRNP1, TRO, TRPC1, TRPT1, TSC1, TSPAN33, TTC17, TTC19, TTK, TTLL12, TTPAL, TUBB2B, TXNDC5, TYW2, UBASH3B, UBE2D3, UBQLN1, UBQLN4, UBR3, UPF2, UPF3B, USF1, USP13, USP42, UTP3, UTP4, UXT, VASH1, VCAN, VKORC1, VPS37B, VPS37C, VPS72, VSIR, VSTM4, VWA5A, WARS1, WASHC1, WASHC5, WDFY2, WDR5, WDR83, WHR1, WNT2, WWTR1, XAF1, XIRP1, XPR1, YBX3, YEATS4, YPEL3, YWHAG, YY1, ZBTB22, ZBTB46, ZBTB7C, ZC3H18, ZDHHC6, ZFAND2B, ZFHX3, ZHX3, ZMPSTE24, ZMYM6, ZMYND11, ZNF226, ZNF227, ZNF25, ZNF275, ZNF280A, ZNF280B, ZNF280D, ZNF282, ZNF365, ZNF672, ZNF84, ZNHIT1, ZNHIT6, ZRANB2, ZRSR2, ZSCAN2, ZSWIM4, ZWILCH

Column: 12916_2017_792_MOESM2_ESM.xlsx-non-CpG_methylation-Unnamed_2
Genes (165): ADAMTS12, ADAMTS15, AFG1L, AGK, AGPAT4, AMOTL1, ANKH, AQR, ARAP3, ARMC2, ASAP1, ASH1L, ATP10A, ATP6V0A2, AUH, B3GALT1, BAZ2B, BCAT1, CCDC6, CCDC93, CDH8, CEMIP, CENPF, CEP95, CERS5, CERS6, CLDN12, CNN3, CNOT11, COG3, COL4A2, CREB3L2, CTNNA1, DBT, DDX1, DDX21, DENR, DIP2B, DLG2, DMXL1, DOCK4, DPP10, DRG1, DTD1, DTL, EPRS1, ESR1, ETV6, EXOC2, EXOC4, FAAH2, FAM120A, FAM20C, FANCC, FAT3, FNIP2, FOXN3, FRMD4A, GATAD2B, GINS1, GINS4, GON4L, GPATCH3, GPBP1L1, GSS, GTF2F1, GULP1, HELLS, HIRA, HMOX1, HOOK3, HP1BP3, HS3ST4, HSD17B7, IFT57, ILKAP, INO80, INTS10, JAKMIP2, KIDINS220, LRPPRC, LRRC37B, MACF1, MAGI2, MAN1A1, MAU2, MCM3AP, METAP1, MGME1, MLIP, MRPL37, MTCL1, NDUFA10, NDUFB1, NFATC2IP, NPFFR1, NTF3, NUDT5, NUP85, OR52M1, OSTC, PANK4, PASK, PGPEP1, PHF2, PLD5, POLA2, POLR2B, POLR3A, PRDM5, PRICKLE1, PRP4K, PRPF3, PRPF6, PRR14L, PRRC2C, PTDSS1, PTP4A1, PUS7, RAD21, RANGAP1, RBM25, RORA, RSL1D1, RYR2, SACS, SCAMP4, SEMA3F, SETD5, SETX, SHC4, SLC25A12, SLC71A1, SLF1, SLX4IP, SPOCK1, SRRM1, STC2, TBC1D16, TIMELESS, TMED2, TMEM144, TMEM245, TMEM50A, TOP1, TOP3A, TRRAP, TUBGCP2, UBE3D, UBN2, UBTD2, UNC119B, UNC5B, UNC5D, URB1, URB2, USP39, USP47, WDR75, XKR4, ZFR, ZNF532, ZNF551, ZNF587, ZNF853

Column: 12916_2017_792_MOESM11_ESM.xlsx-Unique_exp_meth_Obese-Unnamed_1
Genes (203): ABHD15, ACOX1, ACP1, ADCK2, AIF1, AKR1B10, ALG1, ANKRD6, APTX, ARL4D, ATG16L2, ATP5PO, BCKDK, BCS1L, BLTP2, C1GALT1C1, CBX6, CCDC43, CCIN, CD1C, CDK9, CDKN2AIP, CFAP141, CHD1, CLASRP, CNTN3, COPRS, COQ6, COX6A1, CPNE3, CPTP, DCLK3, DCTN6, DNAAF4, DNAJB14, DNAJC15, DNAJC21, DSTYK, DTNBP1, DTWD1, DTX2, E4F1, EDN1, EID2B, ELAC2, EMD, ENHO, ENKD1, EPG5, ERCC6L2, FAAP100, FAXDC2, FKTN, FOXK2, GATAD1, GGA1, GLB1, GMEB2, GNS, GOLGA5, GPAT4, HEMK2, HERC3, HGS, HOXD3, HSPA4L, HSPBP1, IBTK, IFI44, IL18, IRAK1, IVD, JOSD2, KIAA1143, L1CAM, LILRB3, LMBR1, LRCH2, LRRC37B, LXN, MAP1LC3B, MBD1, MECP2, MED16, METTL18, METTL2A, MID1, MIPOL1, MON1B, MORC4, MORN4, MPST, MRPL45, MTHFS, MYCBP2, MYD88, NACAD, NAP1L1, NBPF3, NCF2, NDUFS8, NEMF, NFX1, NOMO2, NONO, NOP53, NSMCE3, NSUN3, NUP214, OGT, OSGEPL1, OSR1, OTULIN, PABIR1, PAK1IP1, PARP10, PAXX, PCM1, PERP, PGP, PHYH, PI4K2A, PIP5K1A, PIR, PLCB1, PMM1, PNPLA2, PNPO, POLE3, POMT1, PREB, PSIP1, PTAR1, PTPMT1, QTRT1, RAC3, RAVER2, RBM3, RND2, RNF38, RPL17, RPL36, RPS26, RPS8, RPUSD3, SAMD4B, SEL1L, SERTAD3, SETX, SH2B1, SH3GLB2, SLC15A4, SLITRK4, SNRK, SSNA1, ST8SIA5, STMN2, TAF15, TAF1C, TAF6, TAOK1, TCAF1, TGM2, TIMP1, TMEFF1, TMEM127, TMEM168, TMEM184B, TMEM200A, TMOD2, TMSB4X, TNFRSF6B, TP53BP2, TRIM61, TSC22D3, TTC12, TUG1, TWF2, TYSND1, UBR1, UFM1, USE1, VAMP2, VPS29, VPS37A, VPS4B, WHAMM, XIAP, ZBTB45, ZBTB6, ZFP82, ZMYM3, ZNF18, ZNF200, ZNF234, ZNF484, ZNF512, ZNF558, ZNF561, ZNF585A, ZNF7, ZNF775, ZNRD2

Column: 12916_2017_792_MOESM6_ESM.xlsx-non-CpG_sites-Unnamed_2
Genes (201): ABTB3, ACSS3, ADAMTS12, ADAMTS15, ADCY2, AFG1L, AGK, AGPAT4, ANKH, ANKRD27, APMAP, ARAP3, ARID2, ARMC2, ASAP1, ASH1L, ATAD5, ATP10A, ATP6V0A2, AUH, B3GALT1, BAZ2B, BCL2L13, BDP1, BUB1, CCDC138, CCDC6, CCDC93, CDH8, CEMIP, CENPF, CEP95, CERS5, CERS6, CHD4, CHMP7, CLDN12, CNN3, CNOT11, COG3, COL4A2, CREB3L2, CSMD1, CTNNA1, DBT, DDX1, DDX21, DENR, DIP2B, DLG2, DMXL1, DNAJC16, DOCK4, DOCK5, DPP10, DRG1, DTD1, DTL, EPRS1, ESR1, ETV6, EXOC2, EXOC4, FAAH2, FAM120A, FAM20C, FAM91A1, FAT3, FIRRM, FNIP2, FRMD4A, GALNTL6, GAPVD1, GATAD2B, GINS1, GINS4, GLCCI1, GON4L, GPATCH3, GPBP1L1, GSS, HELLS, HIP1, HMOX1, HOOK3, HP1BP3, HS3ST4, HSD17B7, HTT, IFT57, INO80, INTS10, JAKMIP2, KBTBD2, KHDRBS2, KIDINS220, KIF2C, KIF5C, KLF12, LAMA1, LHFPL6, LMO7, LRPPRC, LRRC37B, LRRK1, MACF1, MAGI2, MAN1A1, MAP1LC3B, MARK1, MASTL, MCUB, METAP1, MGME1, MLIP, MRAP2, MRPL37, MTCL1, NAGK, NDUFA10, NDUFB1, NPFFR1, NTF3, NUDT5, NUP85, OPHN1, OR52M1, OSBPL11, OSTC, PASD1, PASK, PGPEP1, PHF2, PLD5, PNO1, POLA2, POLR2B, POLR3A, PRDM5, PRICKLE1, PRKD1, PRP4K, PRPF3, PRR14L, PRRC2C, PTDSS1, PTP4A1, PTPN11, PTPRZ1, PUS7, RABGAP1, RAD21, RCOR1, RORA, RSL1D1, RYR2, SACS, SCAMP4, SEMA3F, SENP2, SETD5, SETX, SHC4, SLC71A1, SLX4IP, SPOCK1, SS18L1, STC2, TBC1D16, TEAD1, TMED2, TMEM144, TMEM245, TMEM50A, TMTC2, TOGARAM1, TOP1, TOP3A, TRRAP, TUBGCP2, UBE3D, UBN2, UBTD2, UNC119B, UNC5B, UNC5D, URB1, URB2, USP39, USP47, WBP4, WDR75, XKR4, XRCC6, ZC3HC1, ZFR, ZNF532, ZNF551, ZNF587, ZNF8, ZNF853

Column: 12916_2017_792_MOESM9_ESM.xlsx-Unique_expression_Non-obese-Unnamed_1
Genes (1144): AAAS, AADAT, ABCB6, ABRACL, ACAP2, ACCS, ACOT2, ADAMTS7, ADHFE1, ADM, ADRA1B, ADSL, ADSS1, AFF4, AGAP6, AGL, AGTR1, AGTRAP, AHDC1, AIRIM, AKR1C4, AKR7A2, AKT1, ALDH1A2, ALG13, ALG3, ALG6, ALG8, AMFR, ANAPC13, ANAPC16, ANK1, ANKHD1, ANO6, ANXA10, ANXA11, ANXA5, AP4B1, APEH, APPL1, ARB2A, ARCN1, ARFGEF2, ARHGAP1, ARHGAP23, ARHGAP24, ARHGAP32, ARHGEF19, ARK2N, ARL14EP, ARL15, ARL3, ARL5A, ARMH4, ARSA, ASB7, ASL, ASXL2, ATG3, ATG9A, ATIC, ATMIN, ATP11B, ATP5F1D, ATP5IF1, ATP6AP1, ATP6AP2, ATP6V1C1, ATP6V1G1, ATP6V1H, ATP7B, ATPAF2, ATRN, ATRX, ATXN2, AURKAIP1, AVEN, AVL9, AZI2, B3GNT9, B4GALT5, B4GALT7, BAIAP2, BANP, BASP1, BBS1, BCL11A, BEX1, BICRAL, BID, BIRC6, BLOC1S5, BRMS1, BTN3A1, C11orf24, C19orf47, C1orf35, C1orf52, C2orf68, C2orf76, C5orf22, C8orf58, CABYR, CALCOCO2, CAMK1, CAMLG, CAMSAP1, CAPG, CAPN2, CAPZA2, CASP4, CBLB, CBS, CBX3, CBX5, CCDC112, CCDC137, CCDC152, CCDC89, CCNB1IP1, CCP110, CCT7, CD14, CD248, CD47, CDC25B, CDC34, CDC42BPB, CDC42EP4, CDH11, CDK14, CDK17, CDK2AP2, CDKL3, CDKN1B, CDS2, CENPB, CEP112, CEP15, CEP162, CEP350, CES2, CFAP300, CFAP96, CFL1, CHD9, CHFR, CHML, CHN1, CHPT1, CHURC1, CILK1, CINP, CISD1, CKAP2, CLDND1, CLEC14A, CLEC2D, CLEC3B, CLINT1, CNOT6, CNOT7, CNPPD1, COL10A1, COL8A2, COMMD10, COMMD3, COMMD6, COMMD7, COMMD8, COPS8, COPZ1, CORO2B, COX17, COX19, COX4I1, COX5B, CPEB2, CPED1, CRBN, CREB3L2, CREBBP, CRLF3, CRTC2, CRY2, CRYZL1, CSNK1G2, CTBS, CTDSPL2, CTIF, CTNS, CTSF, CTSK, CUL1, CUL5, CUTC, CWC22, CYB561, CYBC1, CYP4V2, CYRIB, DCPH1, DCPS, DCTN2, DCTN3, DDIT4, DDR1, DDRGK1, DDX59, DDX60, DDX60L, DENND1B, DENND4C, DFFB, DGAT1, DHFR2, DHRS1, DHRS3, DHRS7, DHRSX, DHX37, DHX58, DIRAS3, DISP1, DLGAP4, DMBT1, DNAJB12, DNAJB4, DNAJC24, DNAJC3, DNLZ, DNPH1, DOCK1, DOCK6, DOHH, DOP1B, DPH2, DPH5, DPP4, DPP8, DPY19L1, DPY19L4, DR1, DRAM1, DTX3, DVL2, DYNC1LI1, DYRK3, DZIP1L, E2F5, EBNA1BP2, ECHDC2, EDIL3, EEF1D, EEF2K, EFCAB14, EFCAB7, EFEMP1, EGFR, EI24, EID1, EIF1AX, EIF2B4, EIF3J, EIF3L, EIF4E, EIF4E3, EIF4EBP1, ELMO1, ELOB, EMC7, EMG1, EMILIN1, ENSA, EOGT, EPB41L3, EPRS1, ERAL1, ERI2, ERI3, ERLEC1, ERMAP, ETAA1, ETFA, EVC, EXOC7, EXTL1, F12, F2RL2, FAAP20, FAM120A, FAM120AOS, FAM156A, FAM177A1, FAM234A, FAM43A, FARP2, FASTKD3, FAT4, FBXL5, FBXL6, FBXL7, FBXO21, FBXO42, FBXO9, FBXW2, FBXW4, FECH, FEZ1, FGFR1, FGFR1OP2, FGL1, FH, FIGNL2, FKBP5, FLAD1, FLCN, FLVCR1, FN3KRP, FNBP4, FOSB, FRMD3, FSAF1, FUT8, G2E3, GAD1, GADD45GIP1, GAL3ST4, GALK2, GAREM2, GAS6, GATAD2B, GATD1, GCHFR, GCSH, GDF15, GDI2, GET4, GGNBP2, GGPS1, GHITM, GIPC2, GIT1, GLCE, GLRB, GLRX3, GMCL1, GNA13, GNAI1, GNG5, GOLIM4, GOLM2, GON4L, GPBP1L1, GPC6, GPN2, GPSM3, GRAMD1B, GSPT1, GSPT2, GSTT2, GTF2E2, GTF2F1, GTF2H4, GTPBP8, GXYLT1, H2AZ2, H4C14, HACD4, HAT1, HAUS2, HAX1, HCN4, HDAC2, HDGFL3, HDIP1, HEATR6, HECTD4, HERC1, HGSNAT, HIF1A, HIRA, HLA-DMA, HMG20B, HMGN5, HNRNPF, HNRNPLL, HNRNPR, HNRNPUL2, HOXA5, HOXA6, HOXC10, HOXC4, HOXC6, HPF1, HPS1, HSD3B7, HSP90B1, HSPA1L, HSPE1, ICE1, IDUA, IFI30, IFRD2, IFT172, IFT22, IFT52, IGF2, IGFBP6, IGFBP7, IGFBPL1, IGFLR1, IKBKG, IL17RA, IL18BP, ILF2, IMP3, INF2, ING1, ING2, INS-IGF2, INSIG2, INTS1, INTS12, INTS13, INTS7, IPCEF1, IQCK, IRF2BP2, IRF7, IRS2, IRX3, ITGB1, ITPA, JUNB, KANK2, KBTBD4, KBTBD8, KCNJ8, KCNN4, KCTD13, KCTD20, KDM2A, KDM3A, KIF16B, KIF2A, KLF13, KLF9, KLHL13, KLHL18, KLHL26, KMT2A, KREMEN1, KRT14, KRT19, KRT31, L3MBTL3, LAMA2, LAMC1, LAPTM4A, LARS1, LCLAT1, LEPR, LHFPL6, LIAS, LIMA1, LIMK1, LIMK2, LIN52, LLPH, LMF1, LMNA, LPAR2, LPAR4, LPAR6, LPP, LRCH4, LRIG1, LRP3, LRRC20, LRRC28, LRRC58, LRRFIP2, LRRK1, LSM10, LSM14B, LTBR, LTO1, LUC7L2, LY96, LYPD6B, LYSMD1, LZIC, MAD2L2, MADD, MAGED2, MAGED4B, MAGEF1, MAGT1, MALSU1, MAN1B1, MAN2B1, MAN2B2, MAP2K3, MAP2K5, MAP3K11, MAP4K5, MAP7D3, MAPK8IP3, MAPRE1, MARCKSL1, MAVS, MAX, MBD4, MBD5, MBLAC2, MBNL1, MCEE, MDFIC, MDK, ME2, MEAF6, MED1, MED10, MED21, MED6, MEPCE, METTL15, METTL3, MEX3D, MFAP3, MFAP5, MFSD1, MGA, MGAT1, MGLL, MIF4GD, MINDY3, MKKS, MMGT1, MMS22L, MORC3, MORF4L1, MORN2, MOSPD3, MPC2, MPHOSPH8, MRPL15, MRPL17, MRPL34, MRPL39, MRPL41, MRPL54, MRPS10, MRPS12, MRPS24, MRPS5, MSANTD2, MSC, MSL2, MST1, MTAP, MTARC2, MTERF1, MTERF3, MTFMT, MTFR1L, MTHFR, MTIF2, MTIF3, MTRES1, MTREX, MTRF1L, MUC1, MXD1, MYG1, MYO5A, MZF1, NAA15, NADK2, NAP1L3, NAT9, NAV2, NBL1, NBPF11, NBPF14, NCKAP1, NCOA6, NDUFA3, NDUFA6, NDUFAF2, NDUFAF4, NDUFS5, NECTIN3, NEDD1, NEK11, NENF, NF2, NFKB2, NID2, NIPBL, NKAP, NLGN2, NMRK1, NNMT, NNT, NOC3L, NOCT, NOD1, NOL10, NOL7, NOP14, NPAS2, NPAT, NPEPL1, NPRL3, NR2C2, NR2F2, NRAS, NRIP1, NRM, NSD1, NSMCE1, NSUN2, NSUN4, NSUN5, NT5C, NUDCD2, NUMB, NUP43, NXPE3, OBI1, OCIAD1, OFD1, OPLAH, OPN3, OS9, OSBPL10, OTUD1, OTUD6B, OXCT2, PABIR2, PABPC1L, PACS2, PALB2, PALS1, PAN3, PAPPA, PARD6G, PARP11, PATE3, PCMT1, PCOLCE2, PDCD6, PDCL, PDE4D, PDE6D, PDE8A, PDS5B, PDSS2, PEDS1-UBE2V1, PELI1, PEX11G, PFDN4, PFDN5, PFKL, PGAP3, PGBD2, PHACTR2, PHAX, PHC3, PHF14, PHF3, PHF6, PHIP, PHLDA3, PHLDB2, PHLPP2, PIAS4, PIGH, PIGN, PIGT, PIH1D1, PIK3CD, PIK3R1, PIM3, PIP4K2A, PLA2G4B, PLCL2, PLEKHG2, PLEKHJ1, PLOD2, PMAIP1, PMEPA1, PMM2, PNKP, POGZ, POLR2J, POMGNT2, POP4, PPA1, PPCS, PPIL3, PPM1A, PPP1R10, PPP1R12C, PPP1R21, PPP2CB, PPP2R5D, PPP2R5E, PPP3R1, PPWD1, PRADC1, PRCC, PRDX2, PRDX5, PRKCSH, PRPF38B, PRRG4, PRSS3, PSD3, PSMA4, PSMC4, PSMD14, PSMD3, PSMD4, PSMD8, PSTPIP2, PTH1R, PTPRA, PTRH2, PUDP, PUM1, PUS3, PYGB, QNG1, R3HCC1L, R3HDM1, RAB11A, RAB22A, RAB28, RAB4B, RAB7A, RABL2A, RABL3, RAC1, RAD51C, RALGPS2, RALY, RANGRF, RAPSN, RARS1, RAX2, RBM26, RBMX2, RCBTB2, RCL1, RDX, REPIN1, RER1, RESF1, RETREG2, REXO1, RGMB, RGS3, RGS7, RHBDD3, RHOD, RIDA, RIN1, RING1, RIPK2, RMC1, RMND5B, RNF115, RNF167, RNPEP, RO60, ROR1, RORA, RP9, RPL18A, RPS15, RPS24, RPS3A, RPS4X, RPS6KB1, RPS6KL1, RPUSD1, RPUSD4, RRAGB, RRP12, RRP15, RRP36, RSAD1, RSL1D1, RSRC1, RTN4, RUSF1, RWDD4, RXRB, RXYLT1, S100A14, S100PBP, SAMD8, SAMD9L, SAP30, SARS2, SAV1, SCFD2, SCNN1D, SCP2, SCYL2, SCYL3, SDCBP, SDF2, SDHB, SEC24A, SEC24B, SEC24C, SEC61G, SECISBP2L, SEMA4G, SERGEF, SERPING1, SERPINH1, SESN2, SETD4, SF1, SF3B1, SFPQ, SFRP1, SFSWAP, SGCA, SGF29, SGIP1, SGMS2, SGSM3, SH3BP5L, SH3D19, SHC1, SIAH2, SIK1, SIN3A, SINHCAF, SLC10A7, SLC18B1, SLC22A17, SLC22A23, SLC22A4, SLC25A11, SLC25A12, SLC25A38, SLC25A45, SLC27A1, SLC29A4, SLC2A4RG, SLC30A5, SLC33A2, SLC35A2, SLC35A4, SLC35B3, SLC36A1, SLC39A3, SLC39A6, SLC39A8, SLC49A4, SLC4A4, SLC61A1, SLC6A8, SLC71A2, SLC7A6OS, SLIT3, SMARCA2, SMARCAL1, SMARCC1, SMG9, SMN1, SMO, SMURF1, SNAP47, SNAPC2, SNN, SNRNP35, SNRNP70, SNRPB2, SNRPD1, SNW1, SNX1, SNX11, SNX14, SOCS1, SON, SP2, SPC25, SPIN3, SPINDOC, SPN, SPPL2B, SPR, SPRED1, SPRTN, SPTSSA, SRGAP1, SRI, SRP9, SRSF4, SS18, SSH3, SSRP1, ST3GAL1, STAM, STARD10, STIP1, STK11, STK3, STT3A, STXBP6, SUB1, SULF1, SUPT20H, SURF2, SUSD5, SV2A, SYMPK, TACO1, TAF1A, TAF4, TAF5, TANC1, TAP1, TBC1D17, TBCA, TBK1, TBL2, TCAIM, TCF4, TCTN3, TDP2, TELO2, TEN1, TENT2, TERF2, TEX264, TFB1M, TFG, TGDS, TGFBRAP1, TGS1, THADA, THAP1, THAP10, THG1L, THOC5, THUMPD2, THUMPD3, THY1, TIMCC, TIMM17B, TIMM21, TIMM29, TIMM8A, TLCD1, TMA16, TMC4, TMED4, TMED7, TMEM106B, TMEM126B, TMEM134, TMEM178A, TMEM185B, TMEM187, TMEM214, TMEM248, TMEM267, TMEM59, TMEM64, TMEM69, TMEM80, TMLHE, TMTC4, TNC, TNFAIP2, TNPO3, TOMM20, TOMM22, TOP2B, TOR1AIP2, TOX4, TP53TG3, TPMT, TPR, TPRA1, TRADD, TRAPPC13, TRIAP1, TRIB1, TRIM11, TRIM23, TRIM27, TRIM32, TRIM33, TRIM5, TRIM7, TRIOBP, TRMT61A, TSC22D4, TSFM, TSPAN6, TSR3, TTC3, TTI2, TUBB2B, TUBB3, TUSC2, TXNDC11, TXNIP, UACA, UBA1, UBAP1, UBE2D3, UBE2Q1, UBE2R2, UBL3, UBQLN4, UBXN2A, UBXN6, UCHL1, UFC1, UHRF2, UIMC1, UNC5B, UPK3BL1, UQCR11, UQCRQ, URB1, URI1, USF1, USF2, USP15, USP21, USP22, USP3, USP39, USP7, USP8, USP9X, UTP14A, UTP23, VAC14, VANGL2, VCF1, VGLL4, VIPAS39, VMA12, VPS26A, VPS37B, VPS50, VPS54, VRK2, WAPL, WASHC1, WBP1, WBP4, WDR12, WDR18, WDR26, WDR36, WDR5, WDR74, WDR75, WDR83OS, WNK4, WT1, XPO1, XRCC5, XYLT1, YIF1B, YIPF3, YIPF5, YPEL1, ZBTB14, ZBTB24, ZBTB3, ZBTB43, ZBTB48, ZBTB5, ZBTB9, ZC3H7A, ZC3H8, ZCCHC7, ZCRB1, ZCWPW2, ZDHHC16, ZDHHC4, ZDHHC6, ZER1, ZFAND2A, ZFAND3, ZFR, ZFYVE16, ZGPAT, ZKSCAN4, ZKSCAN7, ZKSCAN8, ZMAT5, ZMYM6, ZNF14, ZNF195, ZNF213, ZNF282, ZNF283, ZNF324, ZNF329, ZNF333, ZNF33A, ZNF33B, ZNF416, ZNF469, ZNF500, ZNF507, ZNF513, ZNF543, ZNF557, ZNF576, ZNF577, ZNF626, ZNF701, ZNF706, ZNF763, ZNF777, ZNF79, ZNF821, ZNF860, ZNF91, ZNHIT2, ZRANB1, ZSCAN18, ZSCAN29, ZSWIM3, ZSWIM8, ZUP1, ZYG11B

Column: 12916_2017_792_MOESM9_ESM.xlsx-Unique_expression_Obese-Unnamed_1
Genes (910): ABCB10, ABCC1, ABCC3, ABCG1, ABHD14B, ABHD15, ABHD17B, ABHD17C, ABHD6, ACADVL, ACBD5, ACIN1, ACOX1, ACP1, ACTC1, ACTR10, ACTRT1, ADAM9, ADAMTS2, ADAMTSL5, ADAT1, ADCK2, ADIPOR2, ADRA2A, AFF1, AFTPH, AGO2, AGPS, AHSA1, AIF1, AIRE, AKAP8, AKR1B10, ALDH7A1, ALG1, ANAPC15, ANGPT1, ANKIB1, ANKRD36B, ANKRD6, ANO10, AOX1, AP5M1, APBB1IP, APTX, ARHGEF10L, ARHGEF12, ARID3A, ARL4D, ARL5B, ARMC1, ARRDC3, ARSK, ASB8, ASMTL, ASXL1, ATG10, ATG12, ATG14, ATG16L2, ATG4C, ATM, ATOX1, ATP13A2, ATP1A1, ATP5MK, ATP5PF, ATP5PO, ATXN7L2, AUTS2, B4GALT2, BACH1, BAG3, BBS12, BCAS4, BCAT2, BCKDK, BCL7B, BCS1L, BEX4, BLOC1S1, BLTP2, BMERB1, BNC2, BSG, C12orf76, C14orf93, C1GALT1C1, C1orf21, CA13, CACTIN, CADPS2, CALHM2, CALM2, CAPS2, CBR4, CBX6, CC2D1B, CCDC12, CCDC124, CCDC14, CCDC167, CCDC186, CCDC43, CCDC74B, CCIN, CCN5, CCNK, CCNYL1, CCSER2, CD151, CD1C, CD276, CD55, CD59, CD9, CDC42BPA, CDCP1, CDK4, CDK9, CDKN2AIP, CDR2, CEP19, CFAP141, CFAP298, CFAP418, CFAP69, CHD1, CHI3L1, CHLSN, CHTOP, CIB1, CIB2, CLASRP, CLCF1, CLIP2, CMC1, CMTM4, CNBP, CNNM3, CNOT6L, CNTN3, COG1, COL6A3, COLEC12, COPRS, COQ6, COQ9, COX15, COX6A1, CPM, CPNE1, CPNE3, CPSF1, CPSF6, CPT1A, CPTP, CRCP, CREBRF, CROT, CRTC3, CRYZ, CSF2RA, CTDNEP1, CTNNAL1, CWC25, CXCL16, CXCL8, CXXC5, CYB5R2, CYGB, CYLD, CYP11A1, CYP1B1, DAPP1, DCAF12, DCAF4, DCAF7, DCBLD1, DCLK3, DCTD, DCTN4, DCTN6, DCUN1D4, DDX19A, DDX24, DDX31, DDX3Y, DDX46, DDX47, DENND4B, DFFA, DGKA, DHX30, DHX36, DHX8, DIS3, DLD, DMWD, DNAAF4, DNAH6, DNAJB1, DNAJB14, DNAJB6, DNAJB9, DNAJC1, DNAJC15, DNAJC21, DNAJC30, DNAL1, DNASE1L1, DOK7, DPH3, DPYSL4, DRC4, DSP, DSTYK, DTNBP1, DTWD1, DTX2, DTX3L, DUS1L, DUS4L, DYNLT1, DYNLT2B, E4F1, EBF1, ECD, EDC3, EDN1, EEF1AKMT1, EEF1B2, EFNB2, EFS, EGR1, EID2B, EIF2AK2, EIF5B, EIPR1, ELAC2, ELN, ELOVL5, ELP4, EMC10, EMC2, EMD, EML3, ENHO, ENKD1, ENTR1, EPG5, EPHA2, EPM2AIP1, EPN2, EPS15, ERAP2, ERC1, ERCC6L2, ERCC8, ERI3, ERLIN2, ESPNL, EVA1A, EVI5, EXOC3, EXOSC1, EXOSC2, FAAP100, FAAP24, FAHD2B, FAM107B, FAM110B, FAM20C, FAM53B, FAM86B1, FARSA, FAT1, FAXDC2, FBN2, FBXO28, FCGR3B, FCRLA, FHIP1B, FHOD1, FIBP, FKBP15, FKBP8, FKBP9, FKTN, FLII, FLYWCH2, FNDC3A, FNDC3B, FOXC1, FOXK1, FOXK2, FPGS, FSTL1, FSTL3, FUBP1, GABRE, GAR1, GATAD1, GBP2, GBP3, GCNA, GFOD2, GFRA1, GGA1, GLB1, GLIPR1, GLRX, GMEB2, GMPPB, GNPTAB, GNPTG, GNS, GOLGA5, GOT1, GPAT4, GPRC5B, GPS1, GPSM1, GPSM2, GRWD1, GSTM1, GTF2B, GTF2E1, H1-10, H2AC25, H2AJ, HADHB, HDAC4, HEMK2, HERC3, HEXD, HGS, HLX, HMGN4, HOXA10, HOXD3, HRCT1, HSPA2, HSPA4L, HSPA5, HSPBP1, HTRA2, HYPK, IBTK, IER2, IFFO2, IFI27L2, IFI35, IFI44, IFIT1, IFITM1, IFT81, IFT88, IL17RC, IL18, ILRUN, INF2, ING4, INHBE, INPP1, IP6K2, IRAK1, IRF2BP1, IRF3, ISOC1, ITGB7, IVD, JMJD1C, JMJD4, JOSD2, KBTBD6, KCNJ2, KCTD7, KIAA0232, KIAA1143, KIF24, KIFC2, KIRREL1, KLF11, KMT5A, KXD1, KYAT1, L1CAM, LCMT1, LDHB, LGALS9B, LHPP, LILRB3, LIMS2, LIPA, LITAF, LMAN2, LMBR1, LNX2, LONRF1, LPCAT2, LRCH2, LRP5, LRRC3, LRRC37B, LRRC42, LRRC8A, LSM3, LSP1, LUC7L3, LXN, MAGED4, MANEA, MAP1LC3B, MAP7D1, MAPDA, MAPK13, MARCHF5, MAT2B, MATN3, MATR3, MBD1, MCAM, MCCC1, MCL1, MCRS1, MCUB, MECP2, MED16, MED26, MED4, MELTF, METTL18, METTL21A, METTL2A, MEX3B, MGARP, MICALL1, MID1, MINDY2, MIPEP, MIPOL1, MIS12, MITD1, MKRN2, MKX, MMS19, MOB1A, MON1B, MORC4, MORN4, MPLKIP, MPST, MRPL3, MRPL33, MRPL45, MRPL46, MRPL49, MRPS14, MRPS15, MRPS23, MRRF, MSTO1, MTG1, MTHFS, MTMR12, MTMR3, MTRR, MUL1, MUTYH, MVB12A, MXI1, MYCBP2, MYD88, MYOF, MYPOP, NAA38, NACAD, NAP1L1, NAPEPLD, NAV3, NBPF3, NCF2, NCOR1, NDUFA13, NDUFA8, NDUFA9, NDUFAF8, NDUFC2, NDUFS4, NDUFS8, NEK3, NEMF, NFASC, NFIB, NFIC, NFKB1, NFKBIA, NFX1, NHS, NIBAN1, NICOL1, NME3, NOC4L, NODAL, NOMO2, NONO, NOP53, NPTX1, NSMCE3, NSUN3, NTHL1, NUDCD3, NUP214, NUPR1, NXF1, OAS1, OGFR, OGG1, OGT, OSBP2, OSBPL7, OSGEPL1, OSGIN1, OSR1, OTULIN, OXCT1, OXSR1, P4HTM, PABIR1, PABPC4L, PACS1, PAIP1, PAK1IP1, PAM, PAQR7, PARL, PARP10, PASK, PAXX, PBLD, PBX3, PCCA, PCGF2, PCM1, PCNX3, PCSK7, PDCD5, PDE7A, PDGFC, PDGFRA, PDPN, PDXDC1, PERP, PEX14, PGP, PHF21A, PHF23, PHYH, PHYKPL, PI4K2A, PIGG, PIGK, PIK3R4, PILRB, PIP4P1, PIP5K1A, PIR, PITPNB, PLAG1, PLAGL2, PLCB1, PLD2, PLEKHA5, PLOD1, PMM1, PNMA2, PNPLA2, PNPO, PNPT1, POLE3, POLR1C, POLR1G, POLR2B, POMT1, PPAN, PPIAL4A, PPOX, PPP1R15B, PPP1R3D, PPP2R1A, PPP3CA, PRDX4, PREB, PRKAB1, PRKAR1B, PRRX1, PSIP1, PSMB10, PSMB3, PSMB9, PSME1, PSPC1, PTAR1, PTBP2, PTCD2, PTDSS1, PTGR1, PTHLH, PTPMT1, PXYLP1, PYCR3, PYM1, QKI, QSER1, QTRT1, RAB11FIP1, RAB11FIP2, RAB11FIP5, RAB3IP, RAB8B, RABEP1, RABGEF1, RABIF, RAC3, RAD17, RAMAC, RAPGEF6, RARS2, RASAL2, RAVER2, RAX2, RBBP4, RBM15B, RBM3, RBM33, RBM34, RBM38, RBM7, RDH13, REV1, RFNG, RFTN1, RFX5, RGS17, RIMS3, RLIG1, RND2, RNF135, RNF150, RNF25, RNF38, ROBO1, RPL17, RPL21, RPL3, RPL35, RPL36, RPL36AL, RPL8, RPLP1, RPLP2, RPP14, RPP25L, RPRD1B, RPRD2, RPS26, RPS3, RPS6, RPS6KA2, RPS8, RPTOR, RPUSD3, RRP1, RSRP1, RUFY1, RUMY1, RUNX3, S100A10, SALL2, SAMD14, SAMD4B, SAMM50, SAR1A, SART3, SBNO2, SCAF11, SCHIP1, SCYL1, SDF2L1, SEC61B, SEL1L, SELENBP1, SELENOO, SEMA3F, SERF1A, SERINC2, SERTAD3, SETMAR, SETX, SGSH, SH2B1, SH3GL1, SH3GLB2, SH3RF2, SHANK3, SHARPIN, SHROOM3, SIX2, SIX4, SLC15A4, SLC20A1, SLC22A5, SLC25A25, SLC25A26, SLC26A11, SLC27A3, SLC2A5, SLC35A3, SLC38A4, SLC38A9, SLC44A2, SLC75A1, SLC7A6, SLF2, SLITRK4, SLMAP, SLX9, SMIM12, SMNDC1, SMURF2, SNAPC4, SNRK, SNRNP35, SNX33, SOD1, SOX9, SPATA7, SPG21, SPIRE1, SPOPL, SPRY2, SPTLC2, SQSTM1, SRD5A1, SRRM1, SSNA1, ST8SIA5, STARD3, STMN2, STOX2, STRN, STX10, STYXL1, SUPT5H, SUPV3L1, SUSD1, SUSD6, SYCE1L, TAB2, TAF15, TAF1C, TAF6, TAF9B, TAOK1, TATDN1, TCAF1, TCEAL3, TCEAL9, TENT5B, TEX261, TGFBR1, TGFBR2, TGM2, THAP7, THOC6, TIAM1, TIMP1, TIPE3, TMA7, TMEFF1, TMEM127, TMEM128, TMEM160, TMEM167A, TMEM168, TMEM179B, TMEM184B, TMEM200A, TMEM204, TMEM209, TMEM219, TMEM41B, TMEM8B, TMOD2, TMSB4X, TNFRSF6B, TNPO2, TOLLIP, TOMM6, TP53BP2, TRAF6, TRIM13, TRIM16, TRIM26, TRIM39, TRIM59, TRIM61, TRIP10, TRMT10B, TSC22D2, TSC22D3, TSEN15, TSEN2, TSEN34, TSPYL2, TSSC4, TTC12, TTC4, TTLL1, TTYH3, TUBA1B, TUBD1, TUBG2, TUG1, TWF2, TYSND1, TYW1, UBALD1, UBE2F, UBL7, UBR1, UBTD2, UBXN2B, UFM1, UGP2, UNC119B, URM1, USE1, UTP15, VAMP2, VHL, VLDLR, VPS11, VPS26C, VPS29, VPS33A, VPS35, VPS35L, VPS37A, VPS4B, WBP11, WDR27, WHAMM, WIPF1, WNT5B, WWC2, XIAP, XPO4, XPO5, YBX1, YES1, YME1L1, YOD1, ZBTB21, ZBTB34, ZBTB35, ZBTB45, ZBTB6, ZC3H15, ZCCHC17, ZDHHC18, ZDHHC7, ZFP36, ZFP37, ZFP82, ZFYVE1, ZFYVE27, ZKSCAN5, ZMIZ2, ZMYM3, ZMYND8, ZNF133, ZNF140, ZNF18, ZNF189, ZNF200, ZNF234, ZNF266, ZNF331, ZNF35, ZNF37A, ZNF451, ZNF484, ZNF512, ZNF521, ZNF525, ZNF532, ZNF551, ZNF558, ZNF561, ZNF585A, ZNF697, ZNF7, ZNF707, ZNF775, ZNHIT3, ZNHIT6, ZNRD2, ZP3
